Gene lists read by software from the paper's tables and supplementary files (Rummagene). Names were converted to human gene symbols, whatever the organism studied; row order is not kept.

Genes (93): TNFRSF13B S100A8 MT1X KCNN4 RNASE6 BTG2 SH3BP5 EMP3 IL10RA FOXP1 SET VOPP1 TNRC6B S100A9 DYNLL1 ITGB1 CDC42 BCL7A C1orf56 TRA2A HSPA8 NFKBIA CCL5 EIF5A PLPP5 FCER2 METTL8 APOBEC3C TTN SMCHD1 PIM2 LYZ ADAM19 TCF4 RUBCNL CDC42SE2 CD47 TSPAN13 TLK1 AP3B1 HLA-DRB5 CD82 ARRDC3 PMAIP1 RPS4Y1 CCDC141 CXCR4 JCHAIN ZNF92 ADTRP ACP5 GPR183 CLEC2B COBLL1 CD69 AIF1 C1orf162 CDC42SE1 APLP2 SYNE2 LAPTM5 TCL1A SMARCB1 MEF2C CD27 CCDC88A SESN3 CRIP1 GRB2 PYHIN1 VPREB3 BCL2 TLE4 CLNK B4GALT1 HVCN1 CTNNB1 VIM LGALS1 ISCU CIB1 CD72 ABCA6 NKG7 PRDM2 YBX1 CD22 ANXA2 MDM4 CD79B HNRNPH1 MT2A IL4R
Column: mmc14.xls-TB_PBMC-B5_markers_dim20-12_res-gene
Caption: Table S6. Marker genes of B cell subsets identified by scRNA-seq

Genes (126): CFP CD14 PRF1 S100A12 IL7R FCER2 FGL2 TSPO FOS LGALS1 FCN1 PYCARD COTL1 CLEC7A PPBP TIMP1 BANK1 BLVRB VPREB3 VCAN S100A11 CD74 S100A8 CLEC12A GZMM MS4A1 LST1 CD68 CST7 CST3 TYROBP IFITM3 GPX1 CSTA CD7 HLA-DQA1 RBP7 GAPDH HLA-DRB1 SAT1 FPR1 TALDO1 TCF4 CD247 S100A4 SOD2 FTL CSF3R GIMAP7 HLA-DMB IL32 CD36 PMAIP1 LCK CD3D HLA-DRA LGALS2 CXCR4 CTSD MNDA FCGRT S100A10 S100A6 NCF2 TCL1A CCL5 CTSS TKT HOPX MPEG1 APLP2 AP1S2 SERPINA1 HLA-DPA1 CYBB LGALS3 TYMP FTH1 OAZ1 GZMB GNLY HLA-DPB1 SLC7A7 DUSP6 S100A9 KLRD1 KLRB1 NKG7 TNFSF13B STXBP2 NPC2 CD3G GRN LYZ PSAP HLA-DMA MS4A6A GZMA PF4 DUSP1 CD79A IRF8 FCER1G IFITM1 ADAM28 HVCN1 CD79B FGFBP2 CD2 CD3E VIM CTSW TMEM176B IGLL5 RALGPS2 GZMH HLA-DQB1 AIF1 JCHAIN RETN NAMPT CD37 RGS2 BIRC3 MEF2C NUP214
Column: mmc12.xls-TB_PBMC_all_markers_dim20-12_re-Gene
Caption: Table S4. Marker genes of PBMC major cell types identified by scRNA-seq

Genes (140): BIRC3 DUSP2 C1orf56 NOP53 RPL36A RPS13 ARHGAP15 LTB FCRL6 ARID5B LYAR EEF1B2 RCAN3 TYROBP KLRB1 COTL1 HLA-DPA1 PBXIP1 AQP3 CMC1 CD27 RGS10 TCF7 CORO1B VIM CD74 KLRF1 NRGN CD52 ACRBP NELL2 PATL2 EIF3E CD7 PLEK CCR7 TRAT1 FYB1 SAT1 MYOM2 CX3CR1 CTSW AIF1 HBB C12orf75 CLU FTH1 MYL9 CEP78 FXYD5 EFHD2 MT1X S100A4 KLRG1 MT2A GNG11 FCER1G PRSS23 ITGB1 JUNB H2AC6 IL7R PASK MAP3K7CL SH3BGRL3 PRF1 CD8B GZMA RPSA2 FOXP1 CST7 HOPX SH2D1A BTG1 TSHZ2 GSTK1 IL32 LGALS1 HLA-DRB5 IL6ST EEF1A1 MDM4 S100A11 NCOA4 TMEM123 PLP2 PF4 SPON2 GPX1 TIMP1 KLRC2 RORA MT1E SPARC GZMK NUCB2 LEF1 CRIP1 CYBA FGFBP2 C16orf54 TREML1 GNLY NOSIP HLA-DRB1 GZMB CD160 RPLP0 RNASET2 HNRNPH1 ZFP36L2 CCL5 LIMS1 CD247 CARS1 MAL RPS4Y1 TUBB1 CD3D NCR3 CCL4 TPT1 CDC42SE1 MYC RGS18 NKG7 SMCHD1 CAVIN2 GPR183 LDHB HLA-DPB1 CXCR4 GZMH KLRD1 LYZ PPBP FCGR3A PIK3IP1 CLIC3 CD8A
Column: mmc15.xls-TB_PBMC-T_removeT8_markers_dim2-gene
Caption: Table S7. Marker genes of T cell subsets identified by scRNA-seq

Genes (878): DAAM1 SPNS1 HBB UTRN ATP1B3 UBA7 SPOCD1 MKRN1 CCL5 PDE5A PIK3AP1 TAGLN DNASE1L3 GNB5 KLF6 GIMAP7 PTGS1 CCDC50 APOE KLF2 RHOF IL6 TPM1 CTSL RAB8A SPN RBX1 LYN CCNI ZFP36 EIF4E HMGB2 GSN BET1 ENDOD1 MAP3K7CL RNF5 TUBB4B IFITM3 SSX2IP HLA-DQA1 COL6A2 PTGIR CXCL5 SLC2A3 S100A8 NAP1L1 NRGN HCK VPS53 STAT1 GP1BA TREML1 CAVIN2 SIGLEC10 PIM3 TCF7L2 CLEC10A IDH3A IGSF6 ARF4 PARVB DERA IGF2BP3 CSK SELP TBPL1 EGR1 NDUFA6 HSPA8 MFAP3L POSTN HSP90AA1 WBP2 CHD1L AP2A1 IFITM2 N4BP2L1 STOM PADI4 IER5 IFITM1 FTH1 BTK SCT FAM110A CD226 HLA-DMA SPINT2 SRP14 UCP2 CSF1R SCO2 RUFY1 LY6E MINDY1 GPR183 LYPD2 CAVIN1 PKM BEX3 CLN8 SELENOS NIBAN3 SMIM5 PACSIN2 MT1X NT5C3A SVIP S100A9 HLA-A CD53 CD83 PTPN12 LST1 ZFAND5 CAP1 APOBEC3A MZB1 S100A13 DOK2 LIMS1 CST3 PDIA6 IER2 P4HB STMN1 JUNB NUTF2 HINT1 GDI2 SYTL1 FKBP10 GNAZ AKAP19 CYTIP ICAM2 LYPLAL1 TCF4 TACC3 NOPCHAP1 NAMPT PGD H2AC8 NDUFA5 TESC PVALB LDHB LGALS2 FKBP2 SPI1 RAB32 SERPINF1 LILRB1 PLD4 C11orf21 WARS1 SELENOM BCL2A1 TLK1 ESAM YBX1 ARHGAP18 LILRB2 SCIMP LYZ MOB1B PDLIM3 XPNPEP1 ZFAND6 NCK2 HSPA5 VEGFB PTPN6 UBE2F GAPDH SOD1 PNISR RASSF5 HIGD1A ITGB5 JUN RABGAP1L H2BC12 LDHA ATP5F1B AKAP12 INSIG1 ALOX5AP UXS1 CCNG1 SERPINE1 FSTL1 F13A1 FNTB MARCKSL1 MYBL2 TMEM50A FRMD4B CYBA MAPKAPK3 COTL1 TPM4 PPP1R14B CA2 ANO6 BCL11A BID H1-2 PSME2 RPL36A LTBP1 COXFA4L2 PTGDS ANKRD12 CORO1A VDAC3 SPCS1 MIS18BP1 ENO1 ABI3 TBC1D15 DUSP6 YWHAH SCGB1C1 ERRFI1 MYL12A CCDC80 EIF4G2 SERPINB1 DMTN HSP90B1 IL1B SNN SNX3 AMD1 VSIG4 CENPT MEIS1 SPCS2 GRHL1 TBXA2R CD63 TSPO PAIP2 TMIGD2 SNAP23 TLN1 FKBP11 ACTB HLA-DPA1 MTSS1 PRDX4 ARHGDIB TFPI SH3BGRL2 TMOD3 RPLP0 HEXIM1 ABCC3 MBNL1 PGK1 KLF3 PPM1N MGP SWI5 NCF1 SLC39A3 PDCD10 IRF1 ICAM4 COL1A2 TPPP3 CDH23 SSR4 WDR11 VAPA AIF1 RNH1 B2M TPM3 TNNC2 FCER1G CD44 FMC1-LUC7L2 BBLN CHCHD10 CDA ILK FHL1 CALM1 NICOL1 DAB2 PPM1A TMC6 SERP1 C1QA IRF2BP2 PDIA3 GP9 ELOVL7 CALM3 TPM2 CIRBP BLNK SNCA TGFB1 PLAC8 FRMD3 PTPRS TUBB HMGB1 TXN GET1 DAD1 VASP CALHM6 ATP2A3 PIP4K2A TBC1D10C HLA-E HEXIM2 SCN1B H2BC21 CD59 SMOX STX11 CDK2AP2 HMGN2 CTTN ARL4C NME1 THBS1 MT2A RGS10 LUM LAMTOR1 PPP1R14A BIN2 STXBP2 TNFRSF1B MLH3 BCL2L1 RAB37 PTCRA EIF4A2 FAXDC2 CD9 GRAP2 SQSTM1 S100A16 AKIRIN2 PF4 SCFD2 TSC22D1 RGS2 ITGB2 M6PR SYMPK AHCTF1 PPIB PSTPIP2 RBP7 TUBB1 ARMCX3 STRAP LILRA4 RGCC OAS1 S100A12 ISCA1 HGD RNASE6 PRXL2A S100A6 RHOB HSP90AB1 MT1E HLA-DRA TNFAIP2 TIMP1 RAB11A SDF2L1 TMSB4X VCAN NKTR EVL ZBTB7A CPVL HEMGN PLEK C12orf75 BGN KCTD20 NAAA MAPKAPK2 CLEC7A HLA-DPB1 ADA EIF2AK1 MTHFD2L TAOK3 TMED2 ACTR3 TUBA1B RPA1 CHD9 RHEB CD47 ARPC2 CTSA PGRMC1 CCN1 VIM SLC31A2 PYGL CRBN SLC38A1 MAGED2 CXCL12 H2AC18 MFSD1 CCDC12 GSTO1 MTURN SDC2 TSPAN13 PRELID1 NBPF15 LAT CD99 TMEM140 CTDSPL TNFSF10 PDLIM1 ATG3 MCL1 MARCO CD300A TMEM176A SLC40A1 MS4A7 WDR1 TRAPPC3L SCN9A RGS19 CCDC186 IFRD1 DNM3 TM2D2 TUBB6 LCN2 MAX NFKBIA CX3CR1 IGFBP7 CAVIN3 KDELR2 TUBA1C LYST COL1A1 RCN1 ITSN2 ITGA2B ZFP36L1 RIOK3 GNAS P2RX1 TMED9 CCDC85B HMG20B CTSC TNFRSF12A RNASE1 HERPUD1 PTPRC PTTG1IP COL6A3 PDGFA IFIT3 PHACTR1 IRF8 ENKUR SRM RETN HLA-DQB1 H2BC11 CDC42SE2 DIAPH1 COL3A1 TYMP GNAQ PRTFDC1 IRF7 C3AR1 MYL6 GPX4 PEBP1 NFE2 CPEB4 TMEM109 MNDA CDKN1C SPIB GCLM IL32 DUSP1 UBE2E3 KLF10 ITM2B RNASET2 IGFBP4 MGST1 FHL2 SECISBP2 PTX3 SELENOT PPBP RIT1 GABARAP ADGRE1 BRI3 CD79B RSU1 CSTA TALDO1 EEF1B2 MCUR1 IL3RA JCHAIN PSMB10 DRAP1 PRDX6 ARPC5 JAM3 C1orf56 SLA2 TSC22D3 DAP RANBP1 ID2 MPP1 LMNA ARG2 SNRNP25 OPN3 GTPBP2 SUB1 RPS4Y1 CHST2 HLA-DMB JUND GABARAPL2 RAP1B VCL RAP2B AP1S2 RAB4A OSTC EMC3 GBP2 TAGLN2 G0S2 CYC1 CARD19 TMEM8B LDLRAP1 ZFAT PNMA1 ARF1 ARL6IP5 CCL2 CLIC4 PDZK1IP1 OCIAD2 VMO1 BTG2 GNLY CCN2 HSPD1 GLA PRSS23 RAN FN1 HSPB1 PLP2 TAX1BP3 COL6A1 GUCY1B1 HLA-DRB1 TMEM176B CCT5 NPTN UCHL1 PBX1 PRKAR2B TMBIM1 RHEX ZCCHC17 MYDGF PPP1CA SNX18 NFKBIZ TCL1A GNG7 CAPG WSB1 CNIH4 ETFA SARAF RPSA2 CDC42 SAT1 CALU CORO1C TUBA1A RPSA CCR1 APLP2 CD37 H4C3 CD164 ITGAL ACTA2 H2AC6 SMPD3 ANAPC5 SERPINH1 PLBD1 NEXN ARHGAP6 PARD3 MT1G MMD RUNX2 C1QB CD14 PPM1K CFD MANF ST6GALNAC4 APP COL4A1 PFN1 HLA-C BATF3 BRD3 CXCR3 DAPP1 UBC UNC119 RDH11 MAP1B CALD1 H3-3A PNRC1 LILRA5 IER3 CLEC1B FCER1A UBAC2 ITM2C YWHAZ MBP SERPINA1 RHOC LRRC25 SGK1 UBE2L6 CKB SIT1 TFPI2 GCA NUCB2 SOD2 CDKN1A RAB24 DDIT4 PIP4P2 MGLL FERMT3 SELL ITGB1 CASP1 ATP5F1D GATA1 TPST2 HMOX1 TMEM91 SLC2A6 PSAP CEBPB PHB1 ISG15 ALOX12 IL1R2 CSTB NPC2 PTPRCAP CKS1B GADD45A CLCN3 ID3 MIF4GD GNG11 PHLDA2 MSRB1 HSPE1 HMGN1 H2AJ FOS ACRBP TMEM40 OAZ1 CAMK1 LGALSL CD151 ERP29 GMPR CD74 ODC1 CLU HACD4 RRAS TNFAIP3 RHOBTB1 GAPT YPEL5 ADGRE2 HIF1A ITGA4 MYO1G RPL22L1 CD52 KIF2A CLDN5 KIAA0513 PAXX PSMB9 TRIM58 CYB561A3 MTPN TCEAL9 TAL1 EFEMP1 CD68 HES4 GBP1 CALM2 PLOD2 MAP1A RAB27B CLEC4C ANKRD28 GAS2L1 PTP4A2 ZGLP1 RAC2 CXCL8 LEPROT CGRRF1 VAMP5 PAG1 IGFBP6 TNFSF4 DYNLL1 UBL4A ZNF438 TUBA4A RPL3 INKA1 OFD1 TOP1 PSMB5 GPBAR1 PARK7 RPS19 MEPCE IGFBP3 CDKN2D HLA-B PILRA PTPN18 MCEMP1 CORO1B CXCL16 ANGPTL4 C1R CCND3 CCNL1 IDH2 LTB CCL3L1 MYL4 NNMT HLA-DRB5 SPARC CAMTA1 MARCKS CMIP NCOA4 PTP4A3 OST4 LIMD2 CMTM5 PGLS C19orf33 WIPF1 H2BC5 GPX1 RCN3 MORF4L2 POU2F2 ANXA2 QPCT PLEKHO1 PCNP TBCB CTHRC1 NOP53 MYLK IGLL5 LAMP5 CMPK1 HLA-DQA2 GZMB STON2 ADIPOR1 MYL9 CNST DNAJB6 R3HDM4 PCOLCE ELF1 LGALS12 DERL3 CYP1B1 KAT6A ACTN1 PTGES3 ASAP2 REXO2 MPIG6B DMXL2 CTSD SEC11C CYB5R3 CCL3 FLNA RGS18 PHF20L1 CAPZA2 TMPO EIF1B MYH9 RNF11 SP110 IFI30 FCGR3A DSTN PLAAT3 LY6G6F LILRB4 UGCG CAPZB RASGRP2 SEC14L1 PLIN2 ERV3-1 GFI1B ARHGAP21 SEC61B BEND2 CAV1 PLA2G12A PCMTD1 CLIC3 C1orf198
Column: mmc13.xls-TB_PBMC-AllM_markers_dim20-12_r-Gene
Caption: Table S5. Marker genes of myeloid subsets identified by scRNA-seq

Paper: PMC7047188
